Paper: PMC11806018
Source: Rummagene, which extracts columns of genes from supplementary tables. Genes are given as human symbols even where the study used another organism, and not in the table's order.

Column: 41598_2025_Article_88658.nxml-Table_1-Gene
Genes (6): BGLAP COL1A1 FOXA1 RUNX2 SP7 SPP1

Column: 41598_2025_88658_MOESM1_ESM.xlsx-TOP100-Unnamed_0
Genes (100): ACAN ACP5 ALCAM ALPG ALPI ALPL ALPP AMELX AXIN1 AXIN2 BGLAP BMP2 BMP3 BMP4 BMP6 BMP7 CD34 CD44 CHRD COL10A1 COL1A1 COL2A1 CTSK DKK1 DKK2 DLX2 DLX3 DLX5 DMP1 DSPP ENG FGF10 FGF13 FGF18 FGF2 FGF23 FGF4 FGF7 FGF9 FRZB FST GDF2 GDF5 GREM1 HEY1 IBSP IHH ITGB1 KL LEP LRP5 LRP6 MCAM MEPE MGP MMP13 MSX1 MSX2 MYOD1 NANOG NES NOG NT5E OMD PECAM1 PHEX POU5F1 PPARG PTH PTH1R PTHLH RUNX2 SFRP1 SFRP2 SHH SMAD1 SMAD2 SMAD5 SMAD6 SOST SOX2 SOX9 SP7 SPARC SPP1 TERT TGFB1 THY1 TNFRSF11B TNFSF11 TWIST1 TWIST2 WNT1 WNT10B WNT2 WNT3A WNT4 WNT5A WNT7A WNT7B

Column: 41598_2025_88658_MOESM1_ESM.xlsx-26_TF_genes-Unnamed_0
Genes (26): BMI1 CDX2 CEBPB DDIT3 ESR2 ETS1 FOSL1 FOXA1 FOXA2 FOXD3 FOXL1 HOXC8 ISL1 KLF3 KLF5 NFATC2 NFIC NKX2-1 NOTCH3 PAX3 PITX1 TBX3 TCF7 TRPS1 WWTR1 ZEB2
